Gene lists read by software from the paper's tables and supplementary files (Rummagene). Names were converted to human gene symbols, whatever the organism studied; row order is not kept.

Genes (13): NXN, TIMM22, VPS53, TLCD3A, RPH3AL, GEMIN4, BHLHA9, RFLNB, DOC2B, ABR, GLOD4, LIAT1, MRM3
Column: NIHMS517488-supplement-5.xlsx-del_genes_All_cancer-17p13_3; NIHMS517488-supplement-5.xlsx-del_genes_annotated_LUAD_txt-17p13_3; NIHMS517488-supplement-5.xlsx-del_genes_annotated_UCEC_txt-17p13_3
Caption: to 95 in endometrial cancer; 42% were amplification peaks and 58% were deletion peaks; **Supplementary Table 3**

Genes (21): TMEM175, FGFRL1, ATP5ME, IDUA, SLC49A3, PIGG, SPON2, RNF212, MYL5, ZNF141, PDE6B, PCGF3, ZNF595, ZNF718, GAK, SLC26A1, ZNF721, ZNF732, DGKQ, CPLX1, CTBP1
Column: NIHMS517488-supplement-5.xlsx-del_genes_All_cancer-4p16_3
Caption: to 95 in endometrial cancer; 42% were amplification peaks and 58% were deletion peaks; **Supplementary Table 3**

Genes (110): C10orf95, SFR1, SH3PXD2A, SLC25A28, SMNDC1, ACTR1A, ITPRIP, GOT1, CYP17A1, INA, RBM20, NOLC1, PI4K2A, POLL, NFKB2, ARL3, GOLGA7B, STN1, PITX3, PCGF6, WBP1L, AS3MT, ARMH3, NDUFB8, LDB1, FBXL15, CPN1, BORCS7, SEC31B, FBXW4, GSTO1, PKD2L1, DNMBP, ELOVL3, ATP5MK, COX15, SFRP5, TRIM8, SFXN3, HOGA1, CALHM2, FGF8, HPS6, CALHM1, CNNM1, XPNPEP1, CNNM2, ENTPD7, SMC3, CWF19L1, BLOC1S2, CALHM3, CUTC, TLX1, PAX2, R3HCC1L, PDCD11, C10orf62, LOXL4, CFAP58, SORCS3, MARVELD1, CUEDC2, DPCD, NKX2-3, BTRC, SUFU, BBIP1, SFXN2, HPSE2, SEMA4G, SORCS1, KCNIP2, GBF1, SLC68A1, SCD, CFAP43, GSTO2, PSD, MRPL43, ADD3, COL17A1, ERLIN1, SLK, MXI1, NPM3, KAZALD1, CHUK, NEURL1, CRTAC1, PDCD4, PPRC1, LBX1, DUSP5, NT5C2, ZFYVE27, LZTS2, AVPI1, ADRA2A, MORN4, HPS1, WNT8B, TAF5, SHOC2, ABCC2, OGA, SLF2, PDZD7, HIF1AN, PYROXD2
Column: NIHMS517488-supplement-5.xlsx-del_genes_All_cancer-10q25_1
Caption: to 95 in endometrial cancer; 42% were amplification peaks and 58% were deletion peaks; **Supplementary Table 3**

Genes (6): AHCTF1, SMYD3, SCCPDH, CNST, TFB2M, KIF26B
Column: NIHMS517488-supplement-5.xlsx-del_genes_All_cancer-1q44
Caption: to 95 in endometrial cancer; 42% were amplification peaks and 58% were deletion peaks; **Supplementary Table 3**

Genes (40): FAM9B, CSF2RA, VCX3B, AKAP17A, ARSF, GPR143, WWC3, IL3RA, MXRA5, DHRSX, VCX2, ASMT, PLCXD1, ANOS1, FAM9A, PRKX, ARSL, PNPLA4, VCX, SHROOM2, PUDP, MID1, TBL1X, ARSH, PPP2R3B, ASMTL, STS, P2RY8, CRLF2, CLCN4, XG, VCX3A, SLC25A6, SHOX, ARSD, CD99, ZBED1, NLGN4X, GTPBP6, GYG2
Column: NIHMS517488-supplement-5.xlsx-del_genes_All_cancer-Xp22_33
Caption: to 95 in endometrial cancer; 42% were amplification peaks and 58% were deletion peaks; **Supplementary Table 3**

Genes (8): CPM, FRS2, LYZ, LRRC10, CCT2, CPSF6, BEST3, RAB3IP
Column: NIHMS517488-supplement-5.xlsx-amp_genes_annotated_BLCA_txt-12q15
Caption: to 95 in endometrial cancer; 42% were amplification peaks and 58% were deletion peaks; **Supplementary Table 3**

Genes (7): TRIT1, CAP1, OXCT2, PPIE, PPT1, BMP8B, MFSD2A
Column: NIHMS517488-supplement-5.xlsx-amp_genes_annotated_BLCA_txt-1p34_2
Caption: to 95 in endometrial cancer; 42% were amplification peaks and 58% were deletion peaks; **Supplementary Table 3**

Genes (5): HM13, MCTS2, TPX2, COX4I2, ID1
Column: NIHMS517488-supplement-5.xlsx-amp_genes_annotated_BLCA_txt-20q11_21
Caption: to 95 in endometrial cancer; 42% were amplification peaks and 58% were deletion peaks; **Supplementary Table 3**

Genes (44): PAGR1, SPN, SH2B1, SULT1A2, ATP2A1, TLCD3B, NFATC2IP, BOLA2, PRRT2, TBX6, CORO1A, ZG16, EIF3CL, CD19, ALDOA, MAPK3, KIF22, SLX1A, SULT1A1, TAOK2, RABEP2, QPRT, C16orf54, EIF3C, MAZ, HIRIP3, SULT1A4, SPNS1, SLX1B, TMEM219, PPP4C, ASPHD1, GDPD3, INO80E, KCTD13, TUFM, MVP, LAT, SEZ6L2, CDIPT, DOC2A, YPEL3, ATXN2L, FIMP1
Column: NIHMS517488-supplement-5.xlsx-amp_genes_annotated_BLCA_txt-16p11_2
Caption: to 95 in endometrial cancer; 42% were amplification peaks and 58% were deletion peaks; **Supplementary Table 3**

Genes (12): EFCAB5, NUFIP2, TP53I13, ABHD15, NSRP1, CORO6, TAOK1, GIT1, SSH2, MYO18A, CRYBA1, ANKRD13B
Column: NIHMS517488-supplement-5.xlsx-amp_genes_annotated_BLCA_txt-17q11_2
Caption: to 95 in endometrial cancer; 42% were amplification peaks and 58% were deletion peaks; **Supplementary Table 3**

Genes (170): EIF4A2, EIF2B5, C3orf70, LRRC34, FNDC3B, CLDN1, ZBBX, HTR3D, SST, ACAP2, RPL22L1, KLHL6, DGKG, ETV5, GMNC, TBCCD1, PDCD10, PEX5L, SLC7A14, PPP1R2, MUC4, NCBP2, VWA5B2, RFC4, LAMP3, TMEM44, DNAJB11, TMEM212, CEP19, LIPH, USP13, BDH1, SKIL, ABCC5, OTOL1, BCL6, GPR160, SENP2, TRA2B, RTP1, ALG3, PARL, FAM131A, MCCC1, IL1RAP, P3H2, SLC51A, GHSR, ACTRT3, MB21D2, PCYT1A, ZMAT3, APOD, FETUB, LRRIQ4, CAMK2N2, SMCO1, MYNN, CHRD, MAP3K13, RNF168, SAMD7, TFRC, ABCF3, SPTSSB, HES1, VPS8, KCNMB2, XXYLT1, SPATA16, CLDN11, CPN2, CCDC39, SLC2A2, SLITRK3, PLD1, LSG1, ECE2, ATP13A4, PIGX, KCNMB3, SI, KLHL24, EIF4G1, SEC62, GOLIM4, GNB4, MAGEF1, TMEM207, LMLN, IGF2BP2, TPRG1, NMD3, NDUFB5, PHC3, WDR49, DVL3, SERPINI2, RPL39L, DNAJC19, CLCN2, TM4SF19, LRRC31, ST6GAL1, OSTN, ATP13A5, MRPL47, TNK2, KNG1, ADIPOQ, MELTF, DYNLT2B, TTC14, SENP5, UTS2B, PYDC2, ATP13A3, CRYGS, NCEH1, TP63, RUBCN, PLAAT1, CCDC50, NRROS, MFN1, ATP11B, UBXN7, MCF2L2, FBXO45, ZDHHC19, EPHB3, FAM43A, ECT2, PAK2, FYTTD1, CLDN16, MASP1, THPO, OPA1, LRCH3, LPP, GP5, EHHADH, PIGZ, LRRC15, BCHE, RTP4, TNFSF10, B3GALNT1, PSMD2, MUC20, MAP6D1, FGF12, YEATS2, TMEM41A, RTP2, RPL35A, HTR3C, DRC9, ACTL6A, HTR3E, POLR2H, SERPINI1, AHSG, AP2M1, DLG1, WDR53, TNIK, B3GNT5, HRG
Column: NIHMS517488-supplement-5.xlsx-amp_genes_annotated_BLCA_txt-3q26_32
Caption: to 95 in endometrial cancer; 42% were amplification peaks and 58% were deletion peaks; **Supplementary Table 3**

Genes (22): SLC6A3, TPPP, CLPTM1L, EXOC3, IRX4, SDHA, CCDC127, PDCD6, NKD2, MRPL36, PLEKHG4B, ZDHHC11, LPCAT1, NDUFS6, CEP72, SLC6A19, SLC9A3, TRIP13, LRRC14B, SLC12A7, AHRR, SLC6A18
Column: NIHMS517488-supplement-5.xlsx-amp_genes_annotated_BLCA_txt-5p15_33
Caption: to 95 in endometrial cancer; 42% were amplification peaks and 58% were deletion peaks; **Supplementary Table 3**

Genes (158): ANKRD34A, GJA8, SNX27, SPRR1B, THEM5, ITGA10, LCE6A, RBM8A, C2CD4D, LYSMD1, SV2A, LIX1L, SPRR3, PSMD4, LELP1, PPIAL4E, SEC22B, NUDT17, GJA5, HRNR, PRPF3, LCE4A, S100A8, FLG, ANKRD35, PRUNE1, NBPF9, LCE5A, RUMY2, MRPS21, SMCP, RNF115, NBPF15, LCE2B, PGLYRP4, SPRR1A, S100A7A, PPIAL4G, TUFT1, LCE1A, OTUD7B, S100A12, CGN, ARNT, MLLT11, GOLPH3L, ACP6, LCE1E, H2AC20, SF3B4, CDC42SE1, LCE2C, HORMAD1, LINGO4, CRNN, CIART, CTSK, MTMR11, RPRD2, PRKAB2, TCHH, ADAMTSL4, HJV, TCHHL1, NOTCH2, PRR9, NBPF10, CD160, SPRR2E, PIP5K1A, LCE2D, RUMY4, NBPF14, CRCT1, MINDY1, H3C15, GPHRB, VPS45, SPRR2B, BNIPL, SPRR2F, LCE3B, H2AC19, LCE3E, POLR3C, SPRR2A, RIIAD1, C1orf54, RFX5, CTSS, GABPB2, PPIAL4A, H2BC18, PLEKHO1, C1orf56, H2BC21, ANP32E, OAZ3, KPLCE, CERS2, APH1A, RORC, PEX11B, FLG2, LCE3D, PIAS3, RPTN, TNFAIP8L2-SCNM1, LCE3A, CA14, TMOD4, LCE3C, VPS72, SEMA6C, KPRP, PDZK1, PDE4DIP, PPIAL4C, LCE1D, SPRR2D, SELENBP1, BCL9, ECM1, THEM4, LCE1F, CELF3, TIPE2, SPRR4, H3C13, SPRR2G, LCE1B, TARS2, BOLA1, PPIAL4D, FCGR1A, IVL, ANXA9, POGZ, ZNF687, MRPL9, PGLYRP3, S100A9, S100A11, NBPF11, FMO5, ENSA, POLR3GL, H4C15, PSMB4, GPHRA, LCE1C, TXNIP, LCE2A, SCNM1, H2AC21, S100A10, PI4KB, SRGAP2B
Column: NIHMS517488-supplement-5.xlsx-amp_genes_annotated_BLCA_txt-1q21_3
Caption: to 95 in endometrial cancer; 42% were amplification peaks and 58% were deletion peaks; **Supplementary Table 3**

Genes (126): TMEM121B, RTN4R, SLC25A1, SERPIND1, YDJC, TPST2, VPREB3, MICAL3, CRYBB2, KIAA1671, TMEM191C, IGLL5, TOP3B, ADA2, TRMT2A, DCAF5, YPEL1, ATP6V1E1, SUSD2, SDF2L1, CHCHD10, COMT, HPS4, CRYBA4, SLC7A4, TANGO2, RANBP1, GRK3, SLC2A11, OR11H1, ZDHHC8, RAB36, PIWIL3, ZNF70, GNAZ, RIMBP3, DRICH1, RTL10, TBX1, C22orf15, RGL4, BCL2L13, GGTLC2, GSTT4, SNAP29, MYO18B, DGCR6, PRAME, SPECC1L, IGLL1, GNB1L, CLTCL1, SCARF2, ZNF280B, GSTT2B, TUBA8, TMEM191B, DGCR6L, PPIL2, GAB4, GSC2, DGCR8, DDT, THAP7, BCR, VPREB1, CCDC116, RIMBP3C, SRRD, ADORA2A, GGT5, SNRPD3, CRYBB3, GSTT2, TSSK2, GGT1, IL17RA, PI4KA, UPB1, LRRC75B, CDC45, CABIN1, LZTR1, CLDN5, LHFPL7, SLC25A18, ESS2, P2RX6, GP1BB, LOC391322, C22orf39, XKR3, KLHL22, TFIP11, BID, DDTL, PPM1F, ZNF280A, ASPHD2, CRYBB1, ZNF74, SEZ6L, MED15, UFD1, MRPL40, PRODH, ARVCF, AIFM3, GUCD1, SGSM1, PEX26, RIMBP3B, HDHD5, GSTT1, RSPH14, UBE2L3, USP18, HIC2, MMP11, TXNRD2, HIRA, DGCR2, MIF, DERL3, CCT8L2, POTEH
Column: NIHMS517488-supplement-5.xlsx-amp_genes_annotated_BLCA_txt-22q11_23
Caption: to 95 in endometrial cancer; 42% were amplification peaks and 58% were deletion peaks; **Supplementary Table 3**

Genes (51): ZNF671, ZNF587, ZNF419, ZNF264, ZNF548, ZNF134, ZNF135, ZNF417, ZNF805, ZSCAN4, ZNF551, ZNF587B, ZNF547, ZIK1, ZNF549, ZNF667, ZNF71, ZNF772, VN1R1, ZNF606, ZNF470, ZNF211, ZNF154, ZNF304, ZNF773, ZIM3, ZIM2, ZNF776, ZNF530, USP29, PEG3, ZNF418, ZNF471, ZNF550, ZNF256, ZSCAN18, DUXA, ZNF416, AURKC, C19orf18, ZNF835, ZNF17, ZNF460, ZSCAN1, ZFP28, ZNF552, ZNF583, ZNF749, ZNF543, ZNF814, ZNF586
Column: NIHMS517488-supplement-5.xlsx-amp_genes_annotated_BLCA_txt-19q13_43
Caption: to 95 in endometrial cancer; 42% were amplification peaks and 58% were deletion peaks; **Supplementary Table 3**

Genes (92): RAP2A, F10, COL4A2, PCCA, IPO5, ARHGEF7, SLC9D1, EFNB2, TNFSF13B, UGGT2, UBAC2, DNAJC3, FARP1, ZIC2, GRTP1, POGLUT2, UPF3A, CARS2, GGACT, ATP4B, SLITRK5, RASA3, CDC16, TMEM255B, GPR18, SLC15A1, GPR180, SOX21, TMTC4, ABHD13, EDNRB, BIVM-ERCC5, LRTM3, DOCK9, ARGLU1, FGF14, OBI1, POU4F1, LAMP1, TEX29, GPR183, DAOA, ITGBL1, HS6ST3, SCEL, STK24, SPRY2, DCUN1D2, ATP11A, BIVM, SLC10A2, COL4A1, NALCN, NAXD, SOX1, CLDN10, GRK1, DZIP1, MCF2L, NALF1, TUBGCP3, TFDP1, RAB20, CUL4A, SLITRK1, CHAMP1, TPP2, ERCC5, RBM26, PROZ, TM9SF2, ANKRD10, TEX30, METTL21C, ADPRHL1, NDFIP2, F7, OXGR1, SLITRK6, SPACA7, ZIC5, MBNL2, CLYBL, DCT, TGDS, PCID2, SLAIN1, LIG4, ABCC4, GAS6, MYO16, RNF113B
Column: NIHMS517488-supplement-5.xlsx-amp_genes_annotated_BLCA_txt-13q33_3
Caption: to 95 in endometrial cancer; 42% were amplification peaks and 58% were deletion peaks; **Supplementary Table 3**

Genes (15): RASSF6, PF4, GC, PF4V1, ANKRD17, ADAMTS3, CXCL6, AFM, CXCL1, NPFFR2, AFP, COX18, ALB, CXCL8, PPBP
Column: NIHMS517488-supplement-5.xlsx-amp_genes_annotated_BLCA_txt-4q13_3
Caption: to 95 in endometrial cancer; 42% were amplification peaks and 58% were deletion peaks; **Supplementary Table 3**

Genes (10): MFN1, PEX5L, KCNMB2, KCNMB3, NDUFB5, ACTL6A, ZMAT3, MRPL47, USP13, GNB4
Column: NIHMS517488-supplement-5.xlsx-amp_genes_annotated_BRCA_txt-3q26_32
Caption: to 95 in endometrial cancer; 42% were amplification peaks and 58% were deletion peaks; **Supplementary Table 3**

Genes (66): HNRNPU, ZNF692, OR14A16, OR2L2, ZNF669, OR6F1, OR2T11, SDCCAG8, ZBTB18, VN1R5, KIF26B, OR2T29, CEP170, OR2T1, OR14C36, OR2M2, OR2G6, DRC8, OR1C1, PGBD2, SCCPDH, OR2T2, OR11L1, ZNF496, COX20, CATSPERE, NLRP3, ZNF670, OR2L8, ZNF124, OR2M3, OR2T33, OR14I1, OR2L3, OR2T35, OR13G1, TFB2M, OR2T5, DESI2, OR2T10, OR2T6, ZNF672, AHCTF1, OR2G2, OR2L13, OR2W3, OR2T12, OR2M5, OR2G3, CNST, TRIM58, OR2M7, SH3BP5L, ZNF695, OR2AK2, OR2M4, OR2T3, OR2T4, OR2T8, SPMIP3, OR2C3, OR2B11, GCSAML, OR2T34, OR2T27, ADSS2
Column: NIHMS517488-supplement-5.xlsx-amp_genes_annotated_BRCA_txt-1q44; NIHMS517488-supplement-5.xlsx-amp_genes_annotated_pancan12_tx-1q44
Caption: to 95 in endometrial cancer; 42% were amplification peaks and 58% were deletion peaks; **Supplementary Table 3**

Genes (10): SFTPA2, SFTPA1, PPIF, PLAC9, SFTPD, ZMIZ1, ZCCHC24, ANXA11, EIF5AL1, PRXL2A
Column: NIHMS517488-supplement-5.xlsx-amp_genes_annotated_BRCA_txt-10q22_3
Caption: to 95 in endometrial cancer; 42% were amplification peaks and 58% were deletion peaks; **Supplementary Table 3**

Genes (16): PPBP, COX18, RASSF6, CXCL3, ALB, MTHFD2L, CXCL1, CXCL6, CXCL5, AFP, ANKRD17, CXCL2, PF4, PF4V1, CXCL8, AFM
Column: NIHMS517488-supplement-5.xlsx-amp_genes_annotated_BRCA_txt-4q13_3
Caption: to 95 in endometrial cancer; 42% were amplification peaks and 58% were deletion peaks; **Supplementary Table 3**

Genes (9): SLC6A13, IQSEC3, CCDC77, NINJ2, RAD52, B4GALNT3, SLC6A12, WNK1, ERC1
Column: NIHMS517488-supplement-5.xlsx-amp_genes_annotated_BRCA_txt-12p13_33; NIHMS517488-supplement-5.xlsx-amp_genes_annotated_LUAD_txt-12p13_33
Caption: to 95 in endometrial cancer; 42% were amplification peaks and 58% were deletion peaks; **Supplementary Table 3**

Genes (11): FBXO3, CCDC73, QSER1, PRRG4, CSTF3, CD59, DEPDC7, TCP11L1, KIAA1549L, C11orf91, HIPK3
Column: NIHMS517488-supplement-5.xlsx-amp_genes_annotated_BRCA_txt-11p13
Caption: to 95 in endometrial cancer; 42% were amplification peaks and 58% were deletion peaks; **Supplementary Table 3**

Genes (13): INTS4, KCTD21, NDUFC2-KCTD14, THRSP, ALG8, AQP11, CLNS1A, NDUFC2, KCTD14, USP35, GAB2, AAMDC, NARS2
Column: NIHMS517488-supplement-5.xlsx-amp_genes_annotated_BRCA_txt-11q14_1
Caption: to 95 in endometrial cancer; 42% were amplification peaks and 58% were deletion peaks; **Supplementary Table 3**

Genes (8): RANBP9, RNF182, GFOD1, PHACTR1, NOL7, TBC1D7, CD83, MCUR1
Column: NIHMS517488-supplement-5.xlsx-amp_genes_annotated_BRCA_txt-6p23
Caption: to 95 in endometrial cancer; 42% were amplification peaks and 58% were deletion peaks; **Supplementary Table 3**

Genes (37): RAB20, MYO16, COL4A1, LIG4, MCF2L, TMEM255B, CUL4A, F10, COL4A2, CHAMP1, LAMP1, ARHGEF7, ADPRHL1, ABHD13, GRTP1, NAXD, PROZ, CARS2, NALF1, F7, GAS6, GRK1, SLC9D1, SOX1, RASA3, TFDP1, UPF3A, TNFSF13B, DCUN1D2, SPACA7, ATP11A, TEX29, ATP4B, ANKRD10, CDC16, PCID2, TUBGCP3
Column: NIHMS517488-supplement-5.xlsx-amp_genes_annotated_BRCA_txt-13q33_3
Caption: to 95 in endometrial cancer; 42% were amplification peaks and 58% were deletion peaks; **Supplementary Table 3**

Genes (12): F12, RGS14, PFN3, SLC34A1, LMAN2, GRK6, RAB24, MXD3, PRELID1, UIMC1, ZNF346, FGFR4
Column: NIHMS517488-supplement-5.xlsx-amp_genes_annotated_BRCA_txt-5q35_3
Caption: to 95 in endometrial cancer; 42% were amplification peaks and 58% were deletion peaks; **Supplementary Table 3**

Genes (10): MCM3AP, S100B, YBEY, COL6A2, LSS, PCNT, C21orf58, SPATC1L, FTCD, DIP2A
Column: NIHMS517488-supplement-5.xlsx-amp_genes_annotated_BRCA_txt-21q22_3
Caption: to 95 in endometrial cancer; 42% were amplification peaks and 58% were deletion peaks; **Supplementary Table 3**

Genes (7): HACL2, TEKTL1, SYDE1, EPHX3, OR1I1, NOTCH3, CASP14
Column: NIHMS517488-supplement-5.xlsx-amp_genes_annotated_BRCA_txt-19p13_12
Caption: to 95 in endometrial cancer; 42% were amplification peaks and 58% were deletion peaks; **Supplementary Table 3**

Genes (7): L1CAM, AVPR2, RENBP, TMEM187, HCFC1, ARHGAP4, NAA10
Column: NIHMS517488-supplement-5.xlsx-amp_genes_annotated_BRCA_txt-Xq28
Caption: to 95 in endometrial cancer; 42% were amplification peaks and 58% were deletion peaks; **Supplementary Table 3**

Genes (10): CCT6A, ZNF713, CHCHD2, LANCL2, SUMF2, PHKG1, NIPSNAP2, MRPS17, VOPP1, PSPH
Column: NIHMS517488-supplement-5.xlsx-amp_genes_annotated_BRCA_txt-7p11_2
Caption: to 95 in endometrial cancer; 42% were amplification peaks and 58% were deletion peaks; **Supplementary Table 3**

Genes (20): ITFG2, TSPAN9, FKBP4, RAD52, TEAD4, PARP11, DCP1B, RHNO1, TULP3, NRIP2, CRACR2A, CACNA2D4, WNT5B, CACNA1C, ADIPOR2, LRTM2, FOXM1, WNK1, ERC1, FBXL14
Column: NIHMS517488-supplement-5.xlsx-amp_genes_annotated_CRC_txt-12p13_33
Caption: to 95 in endometrial cancer; 42% were amplification peaks and 58% were deletion peaks; **Supplementary Table 3**

Genes (7): POLR1D, CDX2, PDX1, URAD, GSX1, LNX2, PAN3
Column: NIHMS517488-supplement-5.xlsx-amp_genes_annotated_CRC_txt-13q12_2
Caption: to 95 in endometrial cancer; 42% were amplification peaks and 58% were deletion peaks; **Supplementary Table 3**

Genes (55): VEGFA, TTBK1, PRICKLE4, CUL7, TMEM63B, SLC22A7, MRPS10, FRS3, BICRAL, MRPL2, USP49, CNPY3, SLC29A1, GUCA1B, CUL9, PEX6, MEA1, POLH, TOMM6, CAPN11, RPL7L1, MAD2L1BP, SRF, RSPH9, POLR1C, UBR2, PRPH2, C6orf132, PPP2R5D, TJAP1, CRIP3, GTPBP2, DNPH1, TRERF1, KLHDC3, GNMT, TAF8, PTK7, MED20, KLC4, DLK2, RRP36, TBCC, CCND3, LRRC73, PEX39, XPO5, ABCC10, BYSL, PTCRA, YIPF3, MRPS18A, MRPL14, GUCA1A, ZNF318
Column: NIHMS517488-supplement-5.xlsx-amp_genes_annotated_CRC_txt-6p21_1
Caption: to 95 in endometrial cancer; 42% were amplification peaks and 58% were deletion peaks; **Supplementary Table 3**

Genes (28): AP3M1, ZNF503, PRXL2A, SFTPD, COMTD1, LRMDA, SFTPA1, ADK, PPIF, KCNMA1, TSPAN14, VDAC2, RPS24, ANXA11, SFTPA2, SH2D4B, SAMD8, DYDC1, DUSP29, ZCCHC24, VCL, DYDC2, PLAC9, POLR3A, MAT1A, EIF5AL1, ZMIZ1, DLG5
Column: NIHMS517488-supplement-5.xlsx-amp_genes_annotated_CRC_txt-10q22_2
Caption: to 95 in endometrial cancer; 42% were amplification peaks and 58% were deletion peaks; **Supplementary Table 3**

Genes (69): KIF7, MCTP2, SELENOS, LRRC28, SNRPA1, OR4F15, TM2D3, PRC1, ALDH1A3, LRRK1, CIB1, MFGE8, NR2F2, FURIN, SPATS1, SLCO3A1, DET1, LYSMD4, LINS1, ANPEP, CRTC3, RHCG, NTRK3, PLIN1, TARS3, TICRR, MRPS11, UNC45A, FES, ZNF710, FAM174B, MESP1, PEX11A, CERS3, RGMA, MAN2A2, RLBP1, ASB7, AP3S2, TTLL13, ABHD2, SYNM, POLG, HDDC3, VPS33B, TTC23, SEMA4B, ISG20, WDR93, CHSY1, MESP2, PGPEP1L, SV2B, AEN, ARPIN-AP3S2, MRPL46, IQGAP1, NGRN, GDPGP1, PCSK6, FANCI, HAPLN3, ZNF774, RCCD1, OR4F6, ACAN, ARRDC4, ADAMTS17, ST8SIA2
Column: NIHMS517488-supplement-5.xlsx-amp_genes_annotated_CRC_txt-15q26_1
Caption: to 95 in endometrial cancer; 42% were amplification peaks and 58% were deletion peaks; **Supplementary Table 3**

Genes (49): SEMG2, UBE2C, SPINT4, WFDC12, WFDC5, EPPIN, IFT52, WFDC2, PABPC1L, OSER1, SGK2, SLPI, WFDC10B, WFDC10A, TOMM34, TP53TG5, SDC4, DBNDD2, PIGT, WFDC13, WFDC11, GDAP1L1, RBPJL, TOX2, EPPIN-WFDC6, DNTTIP1, FITM2, STK4, ADA, MATN4, WFDC3, SERINC3, TTPAL, WFDC8, PKIG, HNF4A, KCNK15, WFDC9, WFDC6, GTSF1L, R3HDML, RIMS4, MYBL2, PI3, SPINT3, CCN5, KCNS1, SYS1, JPH2
Column: NIHMS517488-supplement-5.xlsx-amp_genes_annotated_CRC_txt-20q13_12
Caption: to 95 in endometrial cancer; 42% were amplification peaks and 58% were deletion peaks; **Supplementary Table 3**

Genes (83): MRPL41, SAPCD2, ENTPD8, DIPK1B, NACC2, KCNT1, QSOX2, NDOR1, MAN1B1, SEC16A, SNAPC4, SLC34A3, PAXX, PMPCA, AGPAT2, ARRDC1, MRPS2, OLFM1, CIMIP2A, GPSM1, AJM1, LHX3, ZMYND19, NSMF, FBXW5, CYSRT1, LCN6, RABL6, TPRN, LCN10, GRIN1, LCN8, CAMSAP1, UBAC1, PNPLA7, TMEM203, NELFB, CLIC3, DPP7, SOHLH1, PIERCE1, FUT7, ABCA2, GLT6D1, TUBB4B, PTGDS, C8G, NPDC1, LCN12, LCN15, TRAF2, CCDC183, LCN1, ANAPC2, SSNA1, TOR4A, INPP5E, CARD9, PPP1R26, TMEM141, EDF1, ENTR1, LRRC26, RNF208, TMEM250, OBP2A, ENTPD2, RNF224, UAP1L1, DPH7, DNLZ, CACNA1B, MAMDC4, PHPT1, LCNL1, EXD3, EGFL7, FCN1, PAEP, STPG3, NOXA1, NRARP, LCN9
Column: NIHMS517488-supplement-5.xlsx-amp_genes_annotated_CRC_txt-9q34_3
Caption: to 95 in endometrial cancer; 42% were amplification peaks and 58% were deletion peaks; **Supplementary Table 3**

Genes (60): DNAJC21, GHR, RANBP3L, C1QTNF3, C9, GDNF, AMACR, MROH2B, UGT3A2, MRPS30, LIFR, C5orf34, TTC33, PRLR, UGT3A1, ADAMTS12, AGXT2, CAPSL, C7, OSMR, NIPBL, LMBRD2, DAB2, TTC23L, TMEM267, RICTOR, CPLANE1, NIM1K, C6, FBXO4, CARD6, SPEF2, RAD1, RIMOC1, BRIX1, ANXA2R, PTGER4, HMGCS1, PLCXD3, EGFLAM, CCDC152, ZBTB35, SLC45A2, FGF10, WDR70, IL7R, PAIP1, RXFP3, NADK2, FYB1, OXCT1, RAI14, SELENOP, TARS1, NUP155, RPL37, SLC1A3, NNT, PRKAA1, CCL28
Column: NIHMS517488-supplement-5.xlsx-amp_genes_annotated_CRC_txt-5p13_1
Caption: to 95 in endometrial cancer; 42% were amplification peaks and 58% were deletion peaks; **Supplementary Table 3**

Genes (384): EFNA3, VSIG8, TSACC, IL6R, CD1A, CFAP141, OR10J5, LCE3C, TNFAIP8L2-SCNM1, USF1, CHRNB2, MEF2D, SELENBP1, PI4KB, DCST2, SPRR2D, FLAD1, LINGO4, CD244, NOTCH2, S100A16, SMG5, FMO5, TCHH, ADAMTS4, RIT1, MRPL24, IVL, OR10R2, MTX1, BGLAP, IQGAP3, CERS2, CRABP2, FCRLA, NBPF11, OR6K3, LCE3D, PYHIN1, RORC, NBPF15, ATP1A4, SNAPIN, PSMB4, LCE1C, MUC1, IFI16, ETV3, DDR2, LENEP, VPS72, ANKRD34A, LCE2D, LY9, PIGM, OTUD7B, CD1D, H2AC21, CADM3, TARS2, PPIAL4G, LCE3A, SDHC, NUF2, RFX5, APH1A, FLG, NDUFS2, OR6N2, PPIAL4E, SLC39A1, TMOD4, SH2D2A, S100A4, LCE2A, GBA1, OR10K2, DEDD, GLMP, LCE5A, SPRR2G, FCRL5, SPRR4, TOMM40L, H2BC18, FCER1G, CD1C, ECM1, H2AC20, ANKRD35, SMCP, LCE1A, APOA2, NUDT17, LTAP1, S100A13, ITLN1, PPIAL4D, S100A5, TSTD1, LCE3B, PMVK, OR6P1, RPS27, GON4L, FCGR2B, CDC42SE1, FCGR1A, PRUNE1, HSPA6, MLLT11, CD5L, FCRLB, CHTOP, OR10J1, S100A10, VANGL2, VPS45, S100A11, FCGR3A, ACKR1, FCRL3, S100A7A, LIX1L, CIART, GPHRB, PRR9, KRTCAP2, UBE2Q1, GJA5, TPM3, FDPS, NTRK1, LCE2C, DAP3, ENTREP3, OR10K1, SPATA46, KLHDC9, B4GALT3, DCAF8, ENSA, BOLA1, CFAP126, PIP5K1A, MNDA, PFDN2, S100A14, GABPB2, RNF115, NBPF10, CD1B, LCE1B, ATP1A2, AIM2, RUMY4, COPA, SPRR3, SHE, PRCC, PLEKHO1, UBAP2L, SPRR2F, UBQLN4, KCNJ9, SPRR2B, ARHGEF11, SCAMP3, LCE1D, KPRP, HRNR, THBS3, PEA15, HJV, ZNF687, SNX27, OR10Z1, SPTA1, ITLN2, PCP4L1, S100A1, LCE1F, TCHHL1, OAZ3, SLAMF6, LCE6A, SV2A, TRIM46, RUSC1, PMF1, RAB13, EFNA1, LMNA, METTL25B, CD1E, NES, H2BC21, NBPF9, H3C13, H2AC19, PAQR6, UHMK1, CGN, GOLPH3L, PSMD4, CELF3, NUP210L, S100A2, C1orf56, DENND4B, NAXE, PKLR, PEAR1, ETV3L, CRNN, PEX11B, TMEM79, PGLYRP4, SRGAP2B, ADAM15, HSD17B7, YY1AP1, RHBG, TXNIP, ARHGAP30, FCGR3B, CLK2, FCRL1, FCRL4, S100A3, OR6K2, LELP1, BCAN, NPR1, KPLCE, GATAD2B, CCT3, ZBTB7B, SPRR1A, IGSF8, SH2D1B, THEM4, KCNN3, POGZ, MEX3A, PEX19, PPIAL4A, MTMR11, FCER1A, CRP, PPOX, TUFT1, S100A7, KHDC4, CCDC190, RPRD2, PDZK1, RGS5, SLAMF7, ARNT, POU5F1B, ADAR, ANP32E, JTB, OLFML2B, SLC27A3, MPZ, ATP8B2, TIPE2, TTC24, S100A9, FCRL6, FLG2, LRRC71, SLAMF1, CD160, TAGLN2, OR6K6, DUSP12, SPRR2E, LAMTOR2, SLC50A1, C1orf226, BNIPL, IGSF9, PMF1-BGLAP, SPRR2A, HAPLN2, CD48, UFC1, SSR2, BCL9, RBM8A, SYT11, KCNJ10, CREB3L4, C2CD4D, ANXA9, ATF6, MRPS21, ADAMTSL4, CRCT1, LCE4A, RXFP4, S100A8, CTSK, HCN3, ACP6, GPHRA, INSRR, POLR3GL, SLAMF9, PDE4DIP, RUMY2, NR1I3, SPRR1B, LCE1E, H3C15, CASQ1, DCST1, VHLL, PIAS3, ISG20L2, HAX1, POLR3C, OR6Y1, F11R, SEMA6C, NOS1AP, OR10X1, C1orf54, PRPF3, PRKAB2, OR10T2, PPIAL4C, MINDY1, SLAMF8, FCRL2, CTSS, NCSTN, OR6N1, ITGA10, FCGR2A, LYSMD1, NIT1, S100A6, MRPL9, UAP1, HORMAD1, ILF2, RIIAD1, USP21, KIRREL1, MSTO1, SEC22B, NHLH1, SCNM1, CFAP45, LCE3E, THEM5, GPATCH4, PGLYRP3, SEMA4A, CRTC2, SF3B4, APCS, S100A12, GJA8, PBXIP1, LCE2B, INTS3, RGS4, CD84, CA14, H4C15, FCGR2C, EFNA4, AQP10, DPM3, SLC25A44, ARHGEF2, DUSP23, RPTN, NBPF14
Column: NIHMS517488-supplement-5.xlsx-amp_genes_annotated_CRC_txt-1q21_2
Caption: to 95 in endometrial cancer; 42% were amplification peaks and 58% were deletion peaks; **Supplementary Table 3**

Genes (127): PDE7A, PPDPFL, POMK, TRAM1, LACTB2, MCMDC2, TOX, RAB2A, MRPL15, THAP1, MOS, TCF24, OPRK1, CSPP1, TGS1, PRKDC, XKR9, EYA1, NSMAF, POTEA, FABP5, RPS20, LYPLA1, TERF1, TCEA1, ZC2HC1A, CPA6, NCOA2, SMIM19, CA8, VCPIP1, SGK3, DNAJC5B, CRISPLD1, HNF4G, CHCHD7, UBXN2B, PLAG1, CHMP4C, YTHDF3, MSC, ARMC1, RB1CC1, MRPS28, SDR16C5, RDH10, COPS5, FABP9, ELOC, JPH1, HEY1, FNTA, SLC10A5, CLXN, TPD52, ARFGEF1, FABP4, SPIDR, PMP2, PENK, HGSNAT, LY96, SDCBP, SNX16, PKIA, STAU2, CHRNB3, ZFAND1, PAG1, RRS1, ADHFE1, IMPA1, PI15, KCNB2, CLVS1, IL7, PXDNL, TMEM70, VXN, CHRNA6, C8orf44-SGK3, NKAIN3, RGS20, ST18, TRIM55, RNF170, PPP1R42, RP1, SNAI2, CEBPD, FABP12, ATP6V1H, ZBTB10, ZNF704, PREX2, TRPA1, TMEM68, MCM4, BPNT2, FAM110B, GGH, UBE2V2, XKR4, CYP7B1, C8orf34, CRH, CYP7A1, HOOK3, SBSPON, LYN, STMN2, ZFHX4, PCMTD1, BHLHE22, SULF1, SLCO5A1, NPBWR1, TTPA, ASPH, GDAP1, MYBL1, ALKAL1, PEX2, UBE2W, RPL7, SLC20A2, MTFR1
Column: NIHMS517488-supplement-5.xlsx-amp_genes_annotated_CRC_txt-8q11_23
Caption: to 95 in endometrial cancer; 42% were amplification peaks and 58% were deletion peaks; **Supplementary Table 3**

Genes (134): THPO, PYDC2, MRPL47, SENP5, KCNMB2, TBCCD1, KLHL24, ATP13A4, ABCF3, NDUFB5, DLG1, IL1RAP, FGF12, DGKG, BCL6, TTC14, FETUB, ATP13A5, KNG1, CPN2, CLDN16, EIF2B5, DRC9, EHHADH, ATP11B, IGF2BP2, EPHB3, MCCC1, DNAJB11, GNB4, CAMK2N2, TMEM41A, ADIPOQ, HTR3E, MCF2L2, AHSG, TPRG1, CRYGS, DNAJC19, PEX5L, NCBP2, PLAAT1, ST6GAL1, ZDHHC19, NRROS, ALG3, CLCN2, MAGEF1, TMEM207, RPL35A, PIGX, P3H2, RTP2, B3GNT5, LMLN, SMCO1, ETV5, LAMP3, MAP6D1, KCNMB3, LSG1, BDH1, EIF4G1, RUBCN, C3orf70, TRA2B, ATP13A3, RPL39L, SENP2, ABCC5, MAP3K13, MASP1, LIPH, SLC51A, CEP19, HES1, GP5, PSMD2, ECE2, DVL3, CCDC50, FBXO45, ACTL6A, MB21D2, CHRD, APOD, PARL, LPP, SST, TMEM44, YEATS2, UBXN7, LRRC15, EIF4A2, FYTTD1, MELTF, MUC4, VPS8, HTR3C, WDR53, RTP4, KLHL6, FAM43A, RTP1, FAM131A, CCDC39, OSTN, PPP1R2, GMNC, POLR2H, TNK2, PAK2, MUC20, OPA1, AP2M1, TP63, ACAP2, TM4SF19, MFN1, UTS2B, TFRC, RNF168, PCYT1A, HTR3D, CLDN1, PIGZ, DYNLT2B, HRG, VWA5B2, LRCH3, RFC4, ZMAT3, USP13, XXYLT1
Column: NIHMS517488-supplement-5.xlsx-amp_genes_annotated_CRC_txt-3q29
Caption: to 95 in endometrial cancer; 42% were amplification peaks and 58% were deletion peaks; **Supplementary Table 3**

Genes (223): SDE2, OR2L2, NVL, LYPLAL1, SIPA1L2, OR2T27, CCDC185, PPP2R5A, WDR26, RAB3GAP2, SNAP47, NSL1, OR2T3, OR2M5, FBXO28, NEK2, OR2T4, LIN9, DESI2, OR6F1, NENF, SLC35F3, AGT, RGS7, CAPN9, AIDA, OR2L8, SUSD4, TP53BP2, LYST, PGBD5, TRIM58, KCNK1, OBSCN, CENPF, DRC8, NUP133, OR2AK2, CAPN8, EXO1, KCTD3, OR2T2, ZNF669, DUSP10, OR2M7, MAP10, SCCPDH, LGALS8, OR2T8, IARS2, PYCR2, OPN3, TAF5L, WNT9A, DTL, ZBTB18, OR2M3, RAB4A, COA6, EXOC8, URB2, SLC30A10, ABCB10, KCNK2, PTPN14, TSNAX, ACTA1, OR14A16, BPNT1, GPR137B, TOMM20, HNRNPU, DISP1, COG2, HEATR1, RRP15, ITPKB, AHCTF1, GNPAT, ENAH, GALNT2, ZNF692, ZNF496, CAPN2, OR2T33, H3-3A, WDR64, OR2T34, RPS6KC1, NID1, ESRRG, MARK1, H2BC26, GNG4, OR1C1, PCNX2, KMO, DISC1, ARV1, ACTN2, DNAH14, H2AC25, SPATA45, ERO1B, LEFTY2, NTPCR, FLVCR1, ACBD3, ZNF670, ADSS2, MIXL1, ZNF695, HLX, TFB2M, BROX, OR2G3, OR2M2, OR2W3, OR2T11, COX20, OR2T29, GPATCH2, TARBP1, TATDN3, SDCCAG8, EDARADD, PLD5, RHOU, WNT3A, GUK1, OR11L1, GJC2, RNF187, JMJD4, CNIH3, EPRS1, VN1R5, TRIM17, PARP1, RBM34, PSEN2, EGLN1, CNST, TRIM67, C1orf35, PRSS38, COQ8A, OR2T5, GCSAML, FSAF1, MTR, OR2G2, OR2T6, CATSPERE, ZNF124, HHIPL2, C1orf198, C1orf115, SPMIP3, ATF3, OR2T35, ZP4, OR14I1, CCSAP, PACC1, MAP1LC3C, TLR5, KIF26B, DEGS1, MRPL55, SH3BP5L, SLC30A1, CDC42BPA, ZNF678, OR2G6, PGBD2, IBA57, CEP170, ZNF672, STUM, SPRTN, LEFTY1, PROX1, SRP9, GARIN4, ARF1, SPATA17, OR2L3, LPGAT1, BATF3, EPHX1, OR13G1, GGPS1, FMN2, OR2T12, CHRM3, MIA3, INTS7, GREM2, RD3, ANGEL2, B3GALNT2, FAM177B, H3-4, TBCE, FH, TMEM63A, CNIH4, CHML, OR2T10, VASH2, FAM89A, OR2M4, NLRP3, TAF1A, OR2C3, TTC13, TRIM11, TGFB2, OR2B11, OR2L13, OR14C36, OR2T1
Column: NIHMS517488-supplement-5.xlsx-amp_genes_annotated_CRC_txt-1q44
Caption: to 95 in endometrial cancer; 42% were amplification peaks and 58% were deletion peaks; **Supplementary Table 3**

Genes (25): UBOX5, C20orf141, PCED1A, AVP, TMEM239, CPXM1, STK35, TMC2, IDH3B, ITPA, GNRH2, VPS16, DNAAF9, ZNF343, MRPS26, TGM3, FASTKD5, SLC4A11, EBF4, OXT, SNRPB, PTPRA, DDRGK1, TGM6, NOP56
Column: NIHMS517488-supplement-5.xlsx-amp_genes_annotated_CRC_txt-20p13
Caption: to 95 in endometrial cancer; 42% were amplification peaks and 58% were deletion peaks; **Supplementary Table 3**

Genes (55): NUP205, BPGM, MRPS33, MKRN1, ATP6V0A4, CLEC5A, OR9A4, TAS2R5, CYREN, SLC37A3, STMP1, CREB3L2, SSBP1, NDUFB2, PRSS37, CNOT4, CHRM2, PARP12, SLC13A4, TAS2R3, LRGUK, CALD1, TAS2R4, PTN, SVOPL, TBXAS1, TAS2R38, AKR1B15, MGAM, DGKI, HIPK2, WEE2, STRA8, RAB19, AKR1B1, WDR91, IFT56, LUC7L2, UBN2, FAM180A, KLRG2, CLEC2L, TMEM140, ZC3HAV1L, AKR1B10, DENND11, DENND2A, TMEM213, SLC35B4, AGBL3, ZC3HAV1, AGK, ADCK2, AKR1D1, KIAA1549
Column: NIHMS517488-supplement-5.xlsx-amp_genes_annotated_CRC_txt-7q33
Caption: to 95 in endometrial cancer; 42% were amplification peaks and 58% were deletion peaks; **Supplementary Table 3**

Genes (16): CCDC127, SLC9A3, TRIP13, TPPP, CEP72, LRRC14B, SDHA, SLC6A18, SLC12A7, NKD2, PLEKHG4B, PDCD6, EXOC3, SLC6A19, ZDHHC11, AHRR
Column: NIHMS517488-supplement-5.xlsx-amp_genes_annotated_CRC_txt-5p15_33; NIHMS517488-supplement-5.xlsx-amp_genes_annotated_LUAD_txt-5p15_33; NIHMS517488-supplement-5.xlsx-amp_genes_annotated_LUSC_txt-5p15_33
Caption: to 95 in endometrial cancer; 42% were amplification peaks and 58% were deletion peaks; **Supplementary Table 3**

Genes (41): NELFCD, MIMS2, VAPB, GCNT7, TSHZ2, RTF2, FAM209B, SPO11, DOK5, CBLN4, ZNF831, RBM38, NPEPL1, EDN3, CTSZ, CIMIP1, PPP1R3D, APCDD1L, BCAS1, CTCFL, PCK1, PHACTR3, FAM217B, STX16, CYP24A1, CDH26, PRELID3B, ZBP1, RAE1, FAM209A, BMP7, CSTF1, SYCP2, TFAP2C, RAB22A, ATP5F1E, CASS4, PMEPA1, TUBB1, PFDN4, MC3R
Column: NIHMS517488-supplement-5.xlsx-amp_genes_annotated_CRC_txt-20q13_31
Caption: to 95 in endometrial cancer; 42% were amplification peaks and 58% were deletion peaks; **Supplementary Table 3**

Genes (7): TMEM179, CEP170B, INF2, ZBTB42, SIVA1, C14orf180, ADSS1
Column: NIHMS517488-supplement-5.xlsx-amp_genes_annotated_GBM_txt-14q32_33
Caption: to 95 in endometrial cancer; 42% were amplification peaks and 58% were deletion peaks; **Supplementary Table 3**

Paper: PMC3966983 (part 2 of 12)
